Paper: PMC7873255
Gene lists read by software from the paper's tables and supplementary files (Rummagene). Names were converted to human gene symbols, whatever the organism studied; row order is not kept.

Column: 41467_2021_21130_MOESM11_ESM.xlsx-Figure_5c-Unnamed_1
Genes (7): CBX7, PCGF1, PCGF2, PCGF3, PCGF6, RNF2, RYBP
